Gene lists read by software from the paper's tables and supplementary files (Rummagene). Names were converted to human gene symbols, whatever the organism studied; row order is not kept.

Genes (780): TTC29, CENPE, PSMA7, PDHA2, PPP2CA, MT-ATP8, PRDX6, PPP1R2, SLC5A1, GLRX5, TOM1L2, UBE2V2, PIERCE1, PGD, SUCLA2, SLC2A3, CALR, SLCO4C1, VPS13C, DNPEP, SKIC8, GRK5, MYCBP, EFCAB5, SAR1B, ARF4, YWHAG, NDUFAB1, HSPA9, CKLF, ACAA2, PSMD9, MFGE8, CBR3, KIF9, RCN2, PFDN5, ACAT1, KRT24, AMPD3, NDUFS5, HTRA2, APOA1, ATP5PO, ACTA1, CCT8, ATP6V1A, APOC3, BDH1, CFAP43, CKAP4, SERPINB6, NDUFA2, MATCAP1, ABHD10, BLMH, HSPE1, CFAP77, PSMC2, FDPS, SPACA9, COX6C, DYNLT1, CMPK1, ANXA1, TST, ACAD9, ACTB, ACSS2, DYNLRB2, TMEM53, ANXA2, STKLD1, TEKT3, NDUFB8, MANBA, MT-CYB, LRRC57, PRPS1L1, AGXT2, OVCH1, ECHDC3, FGG, PSMA4, GLRX3, POC5, NDUFB3, RACK1, SPINK5, GSN, HADH, NDUFV3, APEH, ACP1, NDUFB9, CCDC27, HDHD2, DRC5, HDDC2, CFAP161, RAB11B, B9D2, DYNLT2, DNAI2, FH, TMEM63A, DNAL4, LDHB, LRRC34, ARL6, NDUFS3, COXFA4, PSMB1, ACADS, SLC25A5, SPATA4, TSGA10, PSMD5, SUGCT, PSMD1, GATD3, UGP2, ACTG1, SLC25A4, MIF, FSD1L, NRDC, AKR1E2, ADA, NDUFS6, EIF6, NAXD, PFN4, UBE2L3, DDTL, PRDX3, PSMA2, TMEM33, DRC4, ATP5PB, BPNT1, ARMC3, MGAT2, ODAD2, H2AX, IMMT, PFKP, MMEL1, BCAP31, KIF2B, DNAH1, EFCAB10, SLC25A12, NDUFV2, ZPBP, FGA, MAL, RPS8, NDUFA12, CFAP107, DRC11, ACOT4, PTGR2, NUDT2, TUBB4B, CROT, CYB5R1, NCSTN, DNALI1, PRDM16, C16orf96, ATP5PF, COX6A1, SLC25A6, PDIA6, SMURF2, ETFDH, TCHP, RAP1B, DNAJA4, PEBP4, GSK3A, STIP1, NDUFS2, PKLR, POC1B, AKR1B1, RDX, ITM2A, PSMC3, UBE2R2, PP2D1, ALDH1A1, DPY30, CDC37, SOD2, ABAT, NFS1, TMEM231, PEBP1, VAMP3, KARS1, CD47, SLC25A3, MGST3, DBI, CEP78, GSTM2, DNAH12, S100A11, LGALS3, ACBD7, AK9, DNAI1, ALDH6A1, WDR37, OLFM4, ATP6V1G1, CETN1, ATP1A3, ODF2, PHB1, MT-CO1, RAB2A, MMUT, GMPR, TCP11, CCDC178, VDAC1, GCSH, G6PC3, LRRC71, NDUFS1, TMEM120A, PLPP1, LDHA, MLF2, HSD17B10, DNAH5, HADHA, PDK3, ISOC1, CBY2, CFAP57, EEF2, ALB, NUP62, TCTN2, NDUFA11, DYNLL2, DDX3X, PSMA6, ZPBP2, MSLN, NME7, SKP1, ATP5MK, CCDC83, EIF5A, SART3, ASTL, RSAD1, IDH3A, PDHX, PFDN2, GPD2, MTMR9, IQCK, CCDC60, P4HB, TNFRSF25, AKAP14, UQCR10, AMY2A, ENO1, HK3, SPAG16, HSPA5, PGK2, HAGH, CEP126, UBXN6, FAM221A, DECR1, NSFL1C, MPC1L, ESD, NDUFS8, FKBP4, HSPA4L, RSPH9, YWHAZ, SDHA, CEP63, HBB, COX7A2L, P2RX1, EFHC2, PUDP, PPCS, SUCLG1, IGBP1, HPCAL1, MORN5, MT-ND4, PTCHD3, SPAG6, NDUFA5, TPM3, CFAP92, SLC25A15, YWHAQ, ECI1, CFAP65, CFAP119, KPNB1, SPATA7, VTN, PSMD3, CIMIP2A, CLC, CCDC40, HSPD1, RARRES2, CKB, PFDN1, ATP5F1E, APOO, CNDP2, NIT1, CHP1, PAOX, MECR, CISD2, CPT2, CFAP58, PPP1R7, PRKACB, HSP90B1, BBOF1, SLC26A4, SLC25A13, RSPH3, UBE2N, ANKMY1, GCDH, ANKEF1, KRT10, ARMH1, SDHC, GHITM, GLIS3, SAR1A, SLC3A1, CEP57, CFAP126, CLXN, CDC14B, CEP135, PSMC6, TMEM67, PLG, CCSAP, DNAI7, TF, NME9, GARIN2, SARS2, LETM1, CAPZB, DYRK2, DRC9, PPID, PTRH2, KLHL10, PRDX1, COX4I1, PSMA3, SEPTIN7, SLC2A5, ISCU, ATP5F1B, RAB6A, GOT1, CD82, SPACA1, ATP5MG, BANF1, OTUB1, MNS1, PPIL6, GPX4, RPLP2, URB1, LONP1, ATP5IF1, COX5A, NIT2, F2, NDUFB4, SPMIP7, IP6K2, DDHD2, GPX3, GAPDH, ST13, SLC25A11, LRRC72, NUP54, NDUFS7, GLUD2, PSMA1, PPP1CB, YOD1, TEKT1, RAD23A, CDC50A, TEKT2, OSBPL5, PDXK, UPB1, PHB2, RANBP6, DNAH10, CUL3, TLN2, SPAG17, AVL9, VAPA, CAMK4, INPP5J, ELOC, MAPRE3, IDH3B, NPEPL1, CFAP100, SCCPDH, PSMC5, PEPD, GK2, AFG3L2, DNAH3, NNT, RAB7A, PGAM1, HYLS1, ERP29, PDHB, TSSK3, IMPDH2, TCTN3, ATP5MF, PARK7, CETN2, MYO18A, PIGR, CFAP263, CFAP69, FAM162A, PPM1B, SH3GL1, NEDD8, NT5C2, TSN, SUGT1, CCT2, AQP7, SPEF2, PTP4A2, CCDC88B, NUTF2, NME5, PDPR, PPEF1, PLSCR1, RIBC1, MT-CO2, NDUFS4, PRSS55, APOH, S100A6, NDUFB10, MPI, BHMT2, STOM, PTGR3, SAMM50, EIF4A2, RIDA, ATP5F1C, PSMD11, CAND1, DNAJA2, NAPA, DRC10, ODAD4, LYZ, ACR, EIF5A2, RALA, OAT, AK8, DNAJC5, OARD1, CHCHD6, VKORC1L1, AIFM1, ADH4, CCT7, GRID1, NUP93, MLF1, OPA1, MDH1, RAB10, HYDIN, RAB1B, OPA3, TPI1, RANBP1, DNAI3, DRC1, ALDH9A1, SOD1, DNAL1, ATP6V1E1, TEKT5, CFAP45, DNAJB13, TPPP2, PSMC1, SEPTIN4, AK1, COX7B, SPATA6, ACE, HSPA8, ACO2, AHCY, ROPN1L, PPIA, ANK3, HSP90AA1, SUMO3, CTSA, MYPN, NIPSNAP2, VDAC3, MGLL, PSMB2, KRT13, IMPA1, IQUB, HSDL2, LRGUK, ALDH4A1, NDUFB6, PPP2R5A, NDUFA9, DNAJB6, DLST, ACYP1, ALDOC, TSNAXIP1, ETFA, PCMT1, DSTN, WRAP73, NDUFA1, CSNK1G1, FBLN2, CEP112, CKMT2, CKMT1B, CCT3, TBCA, HEXB, PSMA5, FABP7, GPI, SLC15A1, MGARP, PPA1, NUP205, GNB1, NDUFA8, RAN, NDUFB7, IDH2, NAXE, NIPSNAP1, DYNLT2B, NDUFA6, FKBP3, CDC42, TIMM8A, USP5, ATP5PD, CFAP90, PSMD7, TUBA1A, DLEC1, MT-ND1, ECHDC2, YWHAE, LRP2BP, DRC8, HIBADH, PRKAR2A, USP7, CA2, LAP3, DRC3, CYP51A1, UQCRB, GOT2, DYDC2, LRRC18, ECI2, ATP12A, RPS27A, RUVBL1, STYXL1, DRC7, B9D1, MYH7, PPA2, ACTR1A, NDUFB5, SLC30A9, POC1A, CENPA, PPP3CA, UBE2M, GLB1L, NDUFB1, PCCA, ARF1, IARS2, CFAP221, ACADL, NDUFA13, RSPH14, TCTN1, PSME4, FLOT2, UBA52, ACSS3, NDUFC2, CHCHD4, FNTA, PDE10A, ENO4, CYCS, ILRUN, CFAP206, SLC16A1, FGB, GSTO2, TCP1, RSPH1, CS, TXNL1, SLC25A21, PPP1CC, ACSBG2, CIMAP3, TIMM13, WBP2NL, MPC2, NRAS, DLAT, ENKUR, CFAP99, LMOD3, NDUFA10, TXNDC17, DCPH1, CAPZA3, DLD, DPYS, COX7A2, SDHB, PDIA3, JCHAIN, LOC102724197, TTR, CSNK1A1, REEP6, FAHD2A, CCDC110, GPX1, CYB5B, ATP6V1B2, IDH1, MORN2, SLC26A8, ARL3, SLC28A3, MDH2, YWHAH, SPATA17, PAFAH1B1, CIMIP4, ACOT13, ARG2, SEPTIN12, TNFAIP2, WDR77, EFHC1, MTX2, UQCRFS1, MT-ND5, CISD1, CFAP20, RAB15, ECH1, PDCD5, PLCZ1, NUP155, DNAH8, CFAP44, SPATA18, YWHAB, PSMB5, NPEPPS, CEP41, UQCRC1, TXNDC5, EEF1A1, EMB, REXO2, CFAP144, PTGES3, CCT6A, RRAS, CTPS2, NDUFA7, UQCRHL, TOLLIP, TUBB2A, SLC26A3, MORN3, MDH1B, PLBD1, NHLRC3, PSMD2, PPP1CA, ATP1B1, MINDY3, PDE6D, ALDH7A1, C1QBP, AK7, SEPTIN14, DRC2, MT-ATP6, VDAC2, ATP11A, HEXA, ATP5F1D, GRK3, ATP1A1, PCCB, UQCRC2, CCT5, OGDHL, TUBA4A, PACRG, SIK3, LAMA5, CCDC166, DHRS4, TXN, RCC1, DPYSL2, RAP2C, UQCRQ, CFAP70, ACO1
Column: pone.0333802.s001.xlsx-S1-Gene_name

Genes (758): ATP5F1D, CIMIP4, SFXN1, PPA1, CCT2, SPAG17, SPATA6, CFAP99, DRC7, DLAT, RAB11B, GC, ECH1, UBA52, DNAJA2, UQCRB, RAP1B, NIT2, DLD, HINT3, LMOD3, OARD1, DNAI1, CTSA, PSMD5, DRC9, PCMT1, DNALI1, CCT5, USP5, PDCD5, ATP1B1, SPATA4, UBXN6, TUBB4B, TFAM, DDAH1, CDC14B, NDUFV3, PGRMC2, GRK5, LRRC71, ACSS3, MESD, CFAP20, SERPINB6, CFAP107, RAN, GFER, DST, ALDH7A1, CFAP126, ACAT1, DRC10, TXN, MIF, ATP6V1E1, TBCA, MFGE8, ST13, CEP41, PGD, PLSCR1, PKLR, MLF1, SAR1A, COX7A2, MGARP, HTRA2, PDHX, SEPTIN7, GLRX3, NDUFB4, CCDC166, CCDC110, TF, UQCRC2, TXNDC5, CCSAP, IP6K2, STOM, ATP6V1A, DNAH5, NCSTN, AK9, MPI, COPS3, DRC3, SLC5A1, MGLL, PPP1CA, INTS8, STIP1, MT-CO2, HBB, LRGUK, GCDH, YWHAG, FAHD2A, CROT, NDUFA8, CAMK4, CIMIP2A, WDR37, CISD2, UPB1, TENT5D, ODAD2, PPID, SMURF2, TSSK3, FXN, ASTL, NIPSNAP1, NHLRC3, ACAD9, LRRC72, NME9, CFAP57, TMEM231, ALDH9A1, RACK1, CDC50A, SOD1, AK1, SLC28A3, YWHAE, COX4I1, HADHA, UBE2V1, GLIS3, CFAP206, CKB, OGDHL, TXNDC17, ADH4, IMPA1, CSTB, DRC11, ZPBP2, ERP29, ZPBP, XPNPEP1, EMB, CSNK1G1, NUP93, TCTN1, OPA1, ARMC3, SPAG16, SLC25A4, RAD23A, CCDC83, PRKAR2A, NIT1, ACOT7, SLC16A1, RIBC1, PARK7, TSNAXIP1, CETN2, IDH3A, CCT6A, CCDC178, CKMT2, MECR, SDHA, F2, GMPS, PGK2, PSMA6, ATP5MF, AFG3L2, EIF4A2, CHCHD4, SKIC8, SPEF2, B9D1, DYNLRB2, EFHC2, SPATA17, PDK3, MPC2, ATP5F1C, VAPA, SPACA9, HADH, DECR1, TST, PGAM1, CHCHD6, PCCA, ARPC1A, NUP205, NDUFB8, GPX3, CEP135, OTUB1, EEF2, CISD1, ADSS2, SLC25A20, IQUB, TXNL1, ODF2, SLC25A5, PDHB, CFAP221, IDH2, PDIA6, GCSH, PACRG, CHP1, TUBA1A, NEDD8, HEXB, DLEC1, MDH1, PSMA1, LAMA5, AK7, DYNLT1, DNAI2, IQCK, SLC25A6, CORO7, HSP90AA1, SLC25A11, PRDX1, SLC2A5, PSMA3, RAB1B, NDUFA13, TSGA10, ETFA, PPP1CC, GPX4, PPIP5K2, VNN1, IDH3B, RANBP6, SLC26A4, CFAP100, MNS1, NME7, GPX1, GK2, TEKT1, CNGB3, LETM1, CETN1, CCDC60, PAOX, TMEM237, B9D2, RSPH1, DNAJB6, NUP155, FH, CCT8, ARF4, BCHE, LONP1, NDUFS3, RAB2A, SAMM50, CDC37, KIF2B, APOO, HSP90B1, CAND1, RSPH14, NELL2, ACR, TMEM120A, DRC8, MDH1B, KPNB1, NDUFA9, APOA4, TCP11, RSAD1, USP7, SCCPDH, NDUFB3, CUL3, PRSS55, PFN2, C16orf96, ACYP1, CFAP92, ACBD7, REEP6, CHCHD3, PSMA7, NUP62, DPY19L1, COX7A2L, CFAP263, DNAI3, SLC30A9, ROPN1L, DNAL1, KRT24, CFAP90, SUCLG1, PP2D1, ATP5PB, APOH, GRPEL1, BPNT1, SLC25A13, PLG, AQP7, PHB2, EFCAB10, FGB, CKAP4, EIF5A2, ATP5PD, PSMC3, HDHD2, DNAH10, SLC15A1, TEKT2, HYLS1, TTC29, DNAL4, ATP5PF, MCEE, SLCO4C1, VDAC3, CFAP65, CFAP58, SEPTIN12, CS, ACP1, NQO2, ACTA1, PSMD9, NIPSNAP2, CCDC27, APOA1, AHCYL2, HSPE1, COX6A1, CCDC88B, RIDA, NDUFB10, NME5, TIMM8A, MINDY3, PPIA, NDUFAB1, MT-ATP8, DNAJA4, GAPDH, POC1A, CFAP45, IARS2, ISCU, ELOC, CYB5B, AIFM1, TNFRSF25, ACTG1, ODAD4, SH3GL1, QPCT, PSMB2, EFHC1, AKAP14, HSPA8, PFDN2, CYB5R1, MPST, ABHD10, ANXA2, DRC2, DDHD2, PDHA2, FGG, RYR2, ALDH4A1, NDUFS2, TCHP, ATP5MG, PDE10A, OCIAD2, NUTF2, NDUFB2, CTPS2, ISOC1, MMUT, EIF4H, DYNLT2B, HSPA9, MTMR9, RGN, PTRH2, GPD2, AKR1E2, CFAP161, NDUFA6, QSOX1, KLHL10, DPYS, CEP78, COX6C, NDUFA2, ARF1, HSPA5, CETN3, SPINK5, MDH2, NDUFS8, PPP1CB, MGST3, LRRC34, NNT, TOLLIP, PSMD11, CPNE1, PTGES3, G6PC3, ILRUN, PTP4A2, NDUFB5, ATP5F1B, TNFAIP2, PSMD7, CLIC4, MYO18A, SDHB, CYCS, ESD, NPEPPS, NDUFA12, CFAP144, ANXA1, SKP1, WDR77, DRC4, MYCBP, ATP6V1B2, EFCAB5, FGA, PTGR3, HSPA4L, SUGT1, HINT1, UBE2N, VIM, POC5, FAM162A, ECHDC2, NFS1, EEF1A1, VMO1, KDM7A, ATP5IF1, DRC1, SERPINC1, CDC42, ANKEF1, ALDH1A1, ACSBG2, CKLF, PLPP1, NRAS, TOM1L2, SAR1B, UQCRQ, ACSS2, LRRC57, SLC26A8, RSPH9, RPS27A, PLCZ1, DNPEP, CAPZA3, FABP7, YWHAB, UQCRC1, CFAP44, CCDC40, ELMOD2, PRDX3, PPP2CA, MARCHF5, NT5C2, ACO1, ATP1A1, DNAJC5, PPIL6, DDX3X, PFDN4, NDUFS4, PEBP1, PHB1, DRC5, PSMC1, GSN, CBY2, TCP1, RPLP2, HOMER3, GMPR, NDUFS7, DNAH12, PSME4, YWHAZ, RALA, CFAP77, JCHAIN, ATP1B4, ECI1, DCPH1, PPCS, PPA2, COX5A, UQCRFS1, RAB7A, CA2, NIF3L1, PUDP, STYXL1, LRRC18, ACADS, TUBA4A, TEKT3, FSD1L, DPY30, HIBCH, PTCHD3, RDX, NAXD, HSD17B10, MORN2, ABAT, CMPK1, ACAA2, PPEF1, PSMD2, TIMM13, PSMB1, ICE1, VTN, PPP2R5A, AK8, IMMT, CPT2, HK3, BBOF1, CD47, LRP2BP, SUOX, DLST, CNDP2, ACO2, LOC102724197, SUMO3, EIF6, DNAH1, MORN3, SPMIP7, DYNLRB1, ACOT4, SLC2A3, MATCAP1, ATP5PO, NDUFB7, PGLS, ENO1, NDUFC2, OSBPL5, GATD3, UQCRHL, NAXE, DSTN, CAPZB, DNAH8, SOD2, GLB1L, CCT7, TXNRD2, RARRES2, KIF9, MSLN, AKR1B1, MAPRE3, HPCAL1, CEP112, SUCLA2, NDUFS5, CD82, HSDL2, CFAP69, UBE2L3, KRT13, SIK3, LDHB, SLC25A12, PRDM16, PDIA3, CFAP70, TUBB2A, NDUFV2, NDUFA7, TPI1, NDUFS1, VAMP3, GLRX5, LYZ, BHMT2, NUB1, CALR, CEP95, TPM3, ENKUR, DYNLT2, COX7C, AGXT2, GSK3A, AHCY, PSAP, TMEM43, TPPP2, MLF2, VDAC1, SORD, ERLIN2, IDH1, AMPD3, UQCR10, FAM221A, DNAJC11, NDUFB1, BZW2, GOT2, LAP3, RANBP1, PFDN5, NDUFA5, PRKACB, KGD4, MTAP, MT-ND1, CLXN, TUBA3E, URB1, TMEM33, RAP2C, CCDC15, ALB, TMPRSS12, FN1, ANKMY1, ECI2, TMEM67, PSMC6, OXSR1, PSMA5, VKORC1L1, VDAC2, C1QBP, YOD1, AVL9, CKMT1B, CLC, CEP57, PDXK, ATP5MK, NDUFS6, PSMB5, UBE2V2, OAT, ACADL, SEPTIN14, OVCH1, CFAP43, DPYSL2, PEBP4, NSFL1C, SEPTIN4, PIERCE1, DNAI7, PLBD1, PAFAH1B1, ACOT13, DDTL, WBP2NL, DYRK2, DHRS4, HYDIN, NDUFA10, GOLGA4, COXFA4, GSTO2, PFDN1, GLO1, TEKT5, UBE2M, GARIN2, PCYT1B, PKIG, EFEMP1, CDV3, MORN5, TCTN2, PTGR2, GRK3, OTOGL, GPI, RSPH3, DYDC2, CFAP119, ENO4, CIMAP3, NDUFB9, AK2, SPATA18, FDPS, HRG, ARG2, PDE6D, IBA57, YWHAQ, ALDOC, CBR3, PFKP, PIGR, ARL3, PSMC2, SPAG6, SUGCT, RAB10, ATP6V1G1, GOT1, H2AX, MT-CYB, ETFDH, PRDX6, HSPD1, SLC25A3, NDUFB6, POC1B, NAMPT, P4HB, LDHA, HIBADH, CCT3, DBI, ALDH6A1, DNAJB13, KARS1, TUBB3, RCC1
Column: pone.0333802.s002.xlsx-S2-Gene_name

Genes (796): TCTN3, DPYSL2, NUTF2, MDH2, COXFA4, B9D1, ELMOD2, PTPA, HINT1, PPID, SLC25A6, DNAL4, DNAH1, SUGCT, AVL9, RALA, ARF1, MINDY3, ATP1B1, CFAP206, OTOGL, PPP2CA, SLCO4C1, ATP5F1C, AHSG, HADH, NDUFA10, HYLS1, DNAH8, PAFAH1B1, SAR1A, PDPR, VMO1, ATP5PF, DNAI3, CEP112, SORD, PDCD5, UQCRC1, HSPA8, CEP78, CCDC60, MORN2, RSPH3, IDH3B, MYH7, YWHAQ, ESD, PPA2, RSPH9, BCHE, EFEMP1, VKORC1L1, AK1, CFAP70, FAM221A, MYO18A, UQCRHL, PGD, SFXN1, RDX, DNAH10, BZW2, NPEPPS, OTUB1, CHCHD4, FN1, ANXA1, CKMT2, OAT, GSTM2, POC1B, SEPTIN4, NDUFV2, PSMD11, SPATA18, CCT8, OVCH1, S100A11, PFDN5, SCCPDH, NDUFA7, LMOD3, PFN2, SDHB, MECR, SEPTIN12, TSN, TPI1, SPAG6, MT-ND5, DRC9, PPP1CC, ARMC3, SLC26A8, VPS13C, NFS1, SLC3A1, NDUFC2, CFAP126, SUGT1, SLC25A4, PDE6D, ZPBP, CPNE1, PRDX3, GSN, DYNLRB1, ATP6V1G1, CFAP144, RARRES2, CHMP6, MMEL1, ECHDC2, TSNAXIP1, PSMB1, STYXL1, PDK3, SLC2A3, HSD17B10, LRGUK, CFAP119, SUMO3, NT5C2, MKS1, CETN1, NRAS, SEPTIN7, ECI2, KIF2B, RSPH1, TXNL1, PPIP5K2, NDUFA5, ATP5MK, TUBA4A, NDUFA8, TCP1, YWHAH, PFDN1, PSMD1, NUP205, NDUFB10, ACSS3, ACP1, NCSTN, PTP4A2, PAOX, ETFA, PPCS, RPLP2, PFDN2, NUP155, HSPD1, GPI, GLIS3, DLAT, PCYT1B, CNGB3, MPC2, ADAM20, UBXN6, MGLL, PDHB, ALDH7A1, DBI, TF, PACRG, PPIL6, KIF9, FGG, TCTN1, FBLN2, CROT, DECR1, P2RX1, CYB5B, DNAH3, VDAC2, C16orf96, SH3GL1, WDR37, PSMD2, AKR1E2, YWHAZ, TMEM67, ACADS, KPNB1, PSMC6, SERPINC1, PTGES3, UBE2M, CCDC27, SOD1, ATP5IF1, CEP63, MGST3, FXN, PGP, STOM, ODAD4, F2, CCDC110, ATP5PD, ADA, NDUFS3, NPEPL1, MT-ATP8, CCDC88B, CKAP4, WBP2NL, SERPINF1, UPB1, HTRA2, PSMA2, CKLF, OPA1, HSPE1, UQCRQ, YOD1, TOLLIP, APOA4, PSME4, NUP54, SLC16A1, AIFM1, RAN, ATP6V1A, MPI, MAL, DLST, PDE10A, TMEM120A, MYCBP, ISCU, RAD23A, ARL3, SPMIP7, MSLN, SLC30A9, CFAP77, ADH4, AK9, HSPA9, PRSS55, NME5, RYR2, ABAT, RAB11B, DNAH12, TOM1L2, DDTL, GK2, IDH1, NDUFS1, ACO1, HADHA, LAMA5, NEDD8, PUDP, CFAP90, DNAI7, SPATA17, SDHA, PDIA6, ODF2, PSMC3, DNAJB6, DNAJB13, RAB1B, AK8, SKIC8, GLB1L, IP6K2, EIF4H, TMEM33, TBCA, PPP1CB, CALR, LRRC72, FDPS, REEP6, MIF, NDUFB5, FAHD2A, COX6A1, COX7A2L, H2AX, DNAJA4, NIPSNAP1, BBOF1, SAR1B, TEKT3, DHRS4, ACR, DYRK2, SLC25A11, SDHC, ERLIN2, DPY30, ANKEF1, NDUFS2, FKBP3, ECI1, KRT24, PRDX6, NME7, EFHC2, DYNLT1, HINT3, RAP1B, CKMT1B, TMEM231, TXNDC17, NAXE, C3, FH, COX6C, AK7, DNAI1, HIBADH, TEKT1, CD82, CDC14B, ENKUR, MLF2, NRDC, PDXK, NDUFB6, SPACA9, SLC25A5, CEP135, TUBA3E, GC, SLC25A3, UBE2L3, GLRX5, BHMT2, TNFAIP2, NUP93, ILRUN, WDR77, SEPTIN14, SLC25A13, YWHAB, HSDL2, PSMA4, COX7A2, ROPN1L, MORN5, ISOC1, PEBP4, APEH, DYNLRB2, PFDN4, CSNK1G1, ATP5PB, SLC25A12, ATP1A1, CCDC15, AFG3L2, TEKT5, CBR3, CSNK1A1, QPCT, MT-ATP6, SERPINB6, KLHL10, EFHC1, PSMC2, CCDC178, NAXD, PRDX1, POC1A, SPINK5, CIMAP3, DPY19L1, AKAP14, HPCAL1, CFAP57, DYNLT2B, CCT6A, NDUFB7, UQCR10, DRC5, OXSR1, ATP5MG, TIMM8A, CAPZA3, DRC1, SUCLA2, NME9, NDUFA11, CHCHD3, PDHA2, CYB5R1, PPEF1, KGD4, ACAA2, ATP6V1B2, LDHB, GARIN2, CS, NDUFS5, HOMER3, PFKP, POC5, AGXT2, FAM162A, ACADL, PIGR, BLMH, NELL2, VAPA, MT-ND4, ACYP1, PGAM1, URB1, VDAC1, RAP2C, GRK3, C8B, LRP2BP, PPA1, IMPDH2, FABP7, NDUFS8, CTSA, GNB1, PARK7, RIBC1, PSMC5, PLG, DRC10, UBE2N, MARCHF5, EIF5A2, ALDH1A1, NDUFB9, GOT2, AKR1B1, PDIA3, CETN2, PDHX, ENO4, ALDH4A1, TCHP, MGAT2, CFAP99, ACTA1, NDUFA12, PPP1CA, DRC2, SPATA6, MMUT, BDH1, TXNDC5, OSBPL5, ANKMY1, MDH1B, MDH1, CCT5, PSMC1, IMPA1, NUP62, MORN3, EIF6, SPATA4, CCSAP, EIF5A, CNDP2, GRK5, LDHA, AHCY, ECH1, LRRC18, GLRX3, ACBD7, HEXA, NDUFAB1, KRT13, APOA1, PLPP1, DLEC1, RSAD1, NIT2, PRKACB, ITM2A, PSMA7, PCCA, PHB1, PSMD9, ZPBP2, PPIA, CFAP45, EFCAB5, HK3, EMB, STIP1, ELOC, HSPA4L, IARS2, DSTN, PPP2R5A, SLC28A3, RANBP6, FGB, ALDOC, ETFDH, UBE2R2, ACSS2, TNFRSF25, NAMPT, CDC37, CBY2, SUCLG1, JCHAIN, CAMK4, UBA52, NIPSNAP2, DYNLT2, MT-CO2, PSMA3, SMURF2, GPD2, UBE2V2, TMEM43, PCMT1, ACAT1, IDH2, NDUFB3, HBB, MGARP, TTC29, USP5, APOC3, LRRC57, UGP2, RPS27A, USP7, DLD, PSMB5, RRAS, ODAD2, MATCAP1, FNTB, ATP6V1E1, CCT7, PGK2, HRG, DDAH1, MTMR9, LAP3, MT-ND1, NDUFA13, SPACA1, COX4I1, NDUFB4, MNS1, SLC15A1, GMPR, CA2, CPT2, HSP90AA1, CFAP92, PRKAR2A, PTCHD3, CYP51A1, DPYS, VDAC3, CIMIP2A, CEP41, PSMB2, PEBP1, TEKT2, CHCHD6, PSMD3, WRAP73, FGA, DNAJC11, DNAL1, B9D2, CTPS2, FUNDC1, SPEF2, DNALI1, OARD1, CFAP107, DNAH5, NDUFA2, BPNT1, TPM3, DDX3X, TUBB2A, DRC3, PPM1B, ASTL, HSP90B1, ACAD9, CAND1, GDI1, NSFL1C, AQP7, ACOT4, CFAP58, ATP5F1E, ACOT13, CCDC40, CDC42, TIMM13, UQCRC2, CFAP263, IDH3A, LONP1, TSSK3, HEXB, UCHL3, HSPA5, CIMIP4, SIK3, CCT2, SKP1, RAB10, NDUFS4, ACTR1A, ENPP4, IQCK, PRPS1L1, CFAP69, RAB2A, ARFGEF3, MAPRE3, EIF4A2, PPP6C, TPPP2, CFAP44, RCC1, DNAI2, CORO7, CD47, PTRH2, SPAG17, PSMA5, DNPEP, RUVBL1, DDHD2, PSMA1, RSPH14, TXN, UQCRB, CHP1, RIDA, ACSBG2, TENT5D, IQUB, ST13, NIT1, GSTO2, DNAJA2, VAMP3, G6PC3, NDUFS7, NDUFB1, COX5A, ATP5PO, TUBA1A, NUDT2, EEF2, TMPRSS12, PCCB, SPAG16, NDUFB8, CFAP65, APOH, RAB15, LGALS3, DRC4, LOC102724197, EEF1A1, TSGA10, DRC8, AHCYL2, PKLR, ARF4, NDUFA9, ANXA2, HYDIN, YWHAE, NDUFA6, ARG2, GATD3, CFAP100, CETN3, CYCS, ABHD10, PP2D1, LETM1, CKB, YWHAG, PRDM16, SLC26A4, VTN, PSMA6, UQCRFS1, SAMM50, CCDC166, CFAP221, TGFBI, CENPE, ALB, MPC1L, CEP57, CFAP20, PIERCE1, CCT3, DNAJC5, OCIAD2, HIBCH, GPX1, AMPD3, NHLRC3, CLXN, CISD2, DCPH1, ATP5MF, DYDC2, EFCAB10, TST, SLC2A5, CFAP43, PTGR2, OGDHL, GRIPAP1, ATP5F1B, APOO, CENPA, PPP1R7, ENO1, ATP11A, TUBB4B, ACTG1, TLN2, CUL3, HDHD2, RACK1, PSMD7, GOT1, TCP11, GCDH, IGBP1, LRRC34, STKLD1, ACO2, GAPDH, VNN1, GSK3A, ATP5F1D, CLEC3B, C1QBP, CEP95, GPX4, CLC, GPX3, REXO2, MLF1, MT-CYB, ALDH9A1, PLBD1, CCDC83, SOD2, CFAP161, NUB1, CAPZB, IMMT, NNT, CDC50A, PEPD, COX7C, LRRC71, PLSCR1, PHB2, DRC7, NDUFS6, MFGE8, SLC5A1, LYZ, TCTN2, KRT7, NDUFV3, PLCZ1, MTX2, ERP29, SLC25A20, DRC11, KARS1, CMPK1
Column: pone.0333802.s003.xlsx-S3-Gene_name

Genes (717): CLC, DNAJB13, SPATA4, CKB, SLC25A5, MIF, NDUFA10, GOLGA4, CHCHD6, NDUFS2, NUP54, ACO1, PIGR, SH3GL1, NIT1, LAP3, PRKAR2A, CKMT1B, URB1, PSMA1, NSFL1C, POC1B, AK7, RBX1, MORN3, DDTL, OSBPL5, NDUFA12, DRC1, LDHA, DYDC2, RSPH14, TOLLIP, PDE6D, RANBP1, GPI, ALDH9A1, ST13, GUF1, REXO2, RPS27A, NDUFB8, WDR77, CNDP2, CHP1, CKMT2, DACH1, DHRS4, DYNLT2B, APOA1, UBE2M, UQCRC1, CCT6A, MINDY3, AK1, TCP1, TCHP, HMOX2, RSPH9, BHMT2, ENO1, ETFA, ESD, AMPD3, NDUFC2, PSMB5, DNAH8, NAXD, PUDP, RAB11B, UQCRFS1, KRT24, ARG2, COXFA4, CCT3, CEP112, PTPA, ACSS2, PRKX, NFS1, APOA4, CA2, CCDC27, CFAP77, DNAL4, ARF4, YWHAZ, HEXB, SLC2A3, CD82, CAND1, HSPA4L, NDUFS6, DYNLRB2, BANF1, GLRX5, GPX4, ATP6V1B2, FABP7, B9D1, IDH3B, CDC50A, DLST, GCSH, TSGA10, DNAH3, ACYP1, LRRC34, ARL3, PEPD, FDPS, NDUFA1, MDH2, TSSK3, ARMH1, DYNLL1, ILRUN, ECI1, PDHB, AGXT2, SLC25A13, ALMS1, MORN2, ACBD7, MLF1, PRKACB, PPP1CA, AK9, PDIA3, OPA1, ATP6V1E1, CEP135, ROPN1L, TEKT3, NIPSNAP1, PRDX3, SLC2A5, LYZ, CCDC88B, DYRK2, BPNT1, CFAP43, LDHB, YWHAG, TMEM63A, FKBP4, COX6C, CRAT, EEF1A1, ATP5MG, PTRH2, USP7, CCDC178, ALDH7A1, ACP1, APOH, ACAA2, SOD1, GK2, IMPA1, MT-ATP6, REEP6, CCSAP, CIMIP2A, TEKT2, DNAI7, ABAT, DRC3, PDK3, MGLL, AIFM1, TEKT1, ATP5F1C, ALB, PFDN5, NDUFA7, DRC7, DNAH12, CIMAP3, PSMA4, CFAP161, PLG, NDUFA6, MDH1B, PLVAP, NDUFA8, KRT13, C16orf96, HDHD2, RAB1B, CCT2, TIMM13, YWHAH, NDUFAB1, RAB6A, GLRX3, DBI, SERPINB6, HIBADH, NDUFB6, ARMC3, TMEM53, C1QBP, SDHB, PSMD5, SPACA1, DRC9, TMEM33, CKLF, PPP1R7, EFHC2, NDUFS1, POC5, PSMA3, ODAD2, ADA, ATP5PD, TCTN2, PPCS, S100A6, GMPR, PDXK, XPNPEP1, NDUFA2, DLD, GAPDH, RACK1, PRDX1, RAB10, PPID, TPT1, RALA, CSNK1G1, NME9, PGK2, MT-CO2, HTRA2, PFKP, MAPRE3, TCTN3, WBP2NL, MYCBP, ALDOC, SUCLG1, PPA1, SLCO4C1, RSPH3, FGG, MYO18A, SAR1B, PACRG, ACOT4, PTCHD3, COX7B, IGBP1, FGB, DNAJA2, LRRC71, ACADL, ODF2, MNS1, IP6K2, PCCB, VDAC2, ECI2, KARS1, PCYT1B, PEBP1, RIBC1, PRPS1L1, CDC42, LOC102724197, SLC5A1, CFAP221, SCCPDH, CLXN, ASTL, CYB5B, CUL3, TF, CETN1, PPIA, CFAP107, TPM3, CFAP100, YWHAE, BLMH, ACTB, CCDC110, ACAT1, HSPA9, ENO4, MPC2, PLBD1, SLC25A20, HSP90AA1, UBE2N, KGD4, VTN, TSNAXIP1, TLN2, FH, EFCAB5, ACER3, NPEPPS, PPP1CB, CAPZB, MTMR9, LACTB, UBXN6, BBOF1, UPB1, ACOT13, CCT7, CHMP6, AK8, CAPZA3, LETM1, SLC16A1, NRAS, EFCAB10, DNAH1, SEPTIN4, TNFAIP2, RIDA, LRGUK, EIF4A2, ACTA1, ACAD9, DYNLT1, HADHA, TMEM120A, ACTG1, PGAM1, GSN, GSTM2, OTUB1, PFDN1, DSTN, DRC11, NDUFS5, COX5A, DNPEP, HSPA5, ALDH4A1, ATP5F1B, MMUT, CAMK4, IDH3A, TTC29, NUP205, G6PC3, LMOD3, ACADS, PGD, UGP2, CCDC83, TXNDC17, PSMB1, CFAP126, GCDH, NDUFA13, MGST3, ACO2, DNAI1, DNAJC5, WRAP73, KPNB1, ANK3, WDR37, VDAC3, SEPTIN7, ANKMY1, SLC25A11, TUBB2A, DNAH10, ISCU, VPS13C, CFAP65, IDH1, NT5C2, ECHDC2, ADH4, SUGCT, ACSBG2, OGDHL, NDUFB4, DPYS, PDHA2, GARIN2, SDHA, PIERCE1, CENPE, PLCZ1, GPX3, NDUFA11, GOT1, MGAT2, DPYSL2, SPAG17, GATD3, CCDC40, STKLD1, IARS2, SDHC, RRAS, EIF5A2, CMPK1, ATP1A1, EIF4H, RSPH1, SAMM50, KLHL10, OLFM4, ATP1B1, UBA52, USP5, ATP6V1A, DNALI1, MYPN, MECR, PPP1CC, PRSS55, GRK5, CROT, GOT2, ZPBP2, HEXA, TTR, SEPTIN12, CBY2, SEPTIN14, CFAP44, ELOC, NME5, IMPDH2, MDH1, RANBP6, PDHX, MT-ND1, OAT, TXN, PKLR, IQCK, CALR, IDH2, TXNL1, DNAI2, TUBB4B, COX4I1, RAB15, PSMA5, ENKUR, RDX, VDAC1, CFAP57, NUTF2, CFAP70, NDUFB7, APOO, DRC4, HYDIN, SKIC8, RAP2C, PPP1R2, TIMM8A, ATP5MK, CISD2, HINT1, MTX2, CISD1, NEDD8, RAP1B, ATP5F1E, MANBA, CEP57, GRK3, PTGR2, RAD23A, TPI1, NDUFB10, MLF2, PDCD5, RCN2, ARF1, NDUFS7, CD47, NDUFS4, COX7A2, DNAI3, GSK3A, CFAP206, MORN5, DYNLT2, CFAP45, SPACA9, SUGT1, SLC26A8, SPATA6, PSME4, GRIPAP1, UBE2V2, ANKEF1, PLPP1, VMO1, DNAJB6, RSAD1, ETFDH, UQCRB, SLC25A3, CCT5, PSMD9, PSMA7, DNAL1, CETN2, ACSS3, SPAG16, ERP29, MGARP, MYH7, FNTB, CFAP69, CFAP99, AHCY, VAPA, ALDH6A1, CDC37, NELL2, HADH, NDUFS8, NDUFS3, SLC26A4, UBE2D1, SUCLA2, PTP4A2, SAR1A, DDHD2, CCDC60, LRP2BP, PHB1, COX6A1, PPIL6, AQP7, AKR1E2, DPY30, PSMC2, HAGH, HPCAL1, NIPSNAP2, RUVBL1, AKAP14, MATCAP1, YWHAB, HSDL2, TPPP2, PAOX, NRDC, HBB, OARD1, PPP2CA, LRRC57, FAM221A, NDUFB9, RAN, ENPP4, TUBA3E, CDC14B, CFAP263, UQCRHL, UBE2R2, CFAP92, TUBA4A, KIF9, PTGES3, GSTO2, ATP5PO, EFHC1, PPM1B, CYP51A1, NME7, F2, CYB5R1, FNTA, GPD2, ATP5F1D, PPP2R5A, RARRES2, SPMIP7, PEBP4, STOM, ATP12A, CFAP58, NUDT2, DDX3X, NDUFA9, ATP5PB, PDPR, TEKT5, PAFAH1B1, TUBA1A, ATP6V1G1, ATP5PF, YWHAQ, SIK3, ZPBP, HINT3, UQCR10, NDUFB3, AFG3L2, CEP41, SMURF2, NDUFV2, NDUFA5, RAB2A, ECH1, ATP5IF1, NDUFB5, SPAG6, CFAP20, HK3, HSP90B1, PSMC3, P4HB, UBE2L3, CTSA, CYCS, ATP5MF, IQUB, GLIS3, DCPH1, DRC2, DLAT, DNAJA4, HSD17B10, NNT, EFEMP1, PLSCR1, ABHD10, CFAP119, PDE10A, PCMT1, MPI, PARK7, IMMT, SKP1, EEF2, SUMO3, NHLRC3, PPEF1, CBR3, HSPE1, PSMA6, YOD1, CS, STIP1, PHB2, CIMIP4, UQCRQ, DYNLL2, NIT2, MPC1L, BDH1, TMEM231, TXNDC5, UQCRC2, LRRC18, COX7A2L, CSTB, CFAP90, SPATA17, SOD2, DNAH5, ATP11A, CEP63, CFAP144, CEP126, AKR1B1, ELMOD2, HSPD1, SPEF2, B9D2, GLB1L, ODAD4, PFN4, DRC8, TCTN1, NDUFV3, CORO7, HSPA8, FAHD2A, STYXL1, PFDN2, LRRC72, CHCHD4, CCDC166, PSMB2, CPT2, NDUFB1, TSN, TMEM67, MT-ATP8, LONP1, KIF2B, DRC5, PSMD2, CCT8, DLEC1, OPA3, OVCH1, FGA, DECR1, DRC10, SPINK5, ACTR1A, SPATA18, PRDX6, ACR
Column: pone.0333802.s004.xlsx-S4-Gene_name

Genes (671): SPATA17, AK9, ACTG1, FNTA, CFAP126, RAD23A, ATP5MF, DNAH12, LOC102724197, RAB15, RSPH3, CCDC88B, NDUFB9, HSDL2, PDE6D, NDUFA7, LRP2BP, NDUFC2, CETN2, S100A6, WBP2NL, MYCBP, CEP135, PRDX1, CKLF, CIMAP3, TTR, LDHA, DNAJB13, ACTA1, NDUFV3, MGLL, ARMH1, ATP5F1D, CDC42, DDTL, CFAP43, DECR1, MT-CYB, MT-CO2, CFAP65, IARS2, CCDC83, TNFRSF25, PPP1CA, PPIL6, DPY30, SPACA9, FXN, AKR1B1, DLAT, DRC9, HINT1, PAFAH1B1, DNAJA2, PDHB, HADH, ATP5F1E, DBI, PDHA2, CFAP92, ENO1, SPATA18, HYDIN, MIF, VDAC2, IMPA1, ODF2, ATP5F1B, ARG2, DYNLT2B, TUBB4B, PFDN1, PARK7, TUBA4A, CKMT1B, EMB, CEP41, DNAH3, PEBP4, PSME4, PDCD5, HDHD2, DNAJA4, ADA, SUCLA2, MAPRE3, APOH, DYNLL1, ECI2, CFAP70, PFN4, PDHX, OPA3, GK2, ACSS2, ASTL, ENKUR, RARRES2, CBY2, UBXN6, PCMT1, DNAI1, LRRC71, TCP1, DNAJB6, HMOX2, MLF2, PTCHD3, LRRC18, TSNAXIP1, NDUFS5, NNT, KLHL10, SOD2, UQCRHL, GSN, PTP4A2, PPID, PPP1CB, DNAH1, YWHAB, ATP5PB, ELMOD2, PLG, LONP1, PRDX3, AIFM1, SDHB, LRGUK, GOT1, RANBP6, PPA2, LYZ, DLD, CSNK1A1, UBE2D1, CYP51A1, ATP5F1C, G6PC3, DYRK2, SLC26A4, ATP6V1E1, DYNLT1, NDUFA12, LETM1, MDH1B, ACR, GATD3, COX7A2L, MYH15, CCDC166, WDR77, PTGR3, CCT2, MNS1, COX7C, TF, GRK5, PHB2, AK7, PPIA, MT-ATP8, ENO4, REEP6, PSMA5, CAND1, HSP90AA1, OLFM4, CDC14B, PPA1, ANXA2, CLXN, NME5, OAT, IP6K2, SAMM50, BCAP31, PFN2, PSMC5, YWHAQ, CHCHD4, BBOF1, GCSH, GRK3, CFAP144, CCT5, CFAP58, NUDT2, IMMT, AK1, GPI, ACBD7, CFAP161, DRC3, C3, CFAP206, ACAD9, DNPEP, NDUFS8, ODAD2, ISOC1, CD47, PDIA3, PGAM1, ATP5PO, PIERCE1, ALDH9A1, ATP6V1G1, CCDC178, TIMM13, MT-ATP6, USP5, SLC25A13, SCCPDH, FABP7, CFAP221, DNAH8, NDUFV2, NDUFB10, RUVBL1, DSTN, TIMM8A, NDUFA11, ACSBG2, ACP1, PFKP, CYCS, PGK2, FGB, PSMA6, NIT2, GSK3A, FDPS, TTC29, ILRUN, NDUFA8, KPNB1, ECH1, HTRA2, HSPA4L, CFAP119, POC1B, SUGCT, DNAH5, SERPINB6, TMEM107, TPI1, NFS1, BCAP29, ACAA2, CISD1, KRT24, HSPA8, TEKT2, NEDD9, SEPTIN7, SPMIP7, CUL3, PP2D1, COX7A2, CISD2, CFAP44, CHP1, EFHC1, NIPSNAP1, NAXD, UBE2M, CKMT2, CAMK4, FAM221A, NDUFA5, PSMB1, GOT2, SPINK5, HPCAL1, GC, AMPD3, TMEM67, CFAP45, PDK3, ATP11A, DLEC1, CDC50A, SLC25A3, ALB, PSMB2, OSBPL5, ALDH6A1, MYH7, ATP5PF, MSLN, APOA4, ESD, GAPDH, MDH1, PGD, ARF1, ATP5MG, TPPP2, EFCAB10, TNFAIP2, HEXB, SEPTIN12, SPAG16, CEP57, DYNLRB2, SMURF2, SLC25A11, GARIN2, CCDC40, APOA1, SKP1, PLBD1, GLRX3, BHMT2, CEP112, PSMD9, NSFL1C, VTN, MYPN, C16orf96, TCTN2, CCT8, PACRG, NIT1, TSSK3, TCHP, DDHD2, DRC4, NDUFB4, SUCLG1, DNALI1, CEP95, STIP1, NRDC, GPD2, ACAT1, ECHDC2, UQCRC1, RAN, COXFA4, ATP5IF1, TSN, ATP6V1A, GHITM, UBA52, ECHDC3, COX4I1, PSMD2, DNAI2, RIDA, DRC11, UQCR10, UQCRQ, YWHAH, PRKACB, VMO1, CROT, KRT7, PTGES3, NDUFB7, IDH1, HBB, ATP1A1, ACO1, TEKT5, DCPH1, AKAP14, DDX3X, NDUFA9, LRRC34, CDC37, NME9, GCDH, RSPH9, ACSS3, CFAP20, YWHAE, NHLRC3, LRRC57, CPT2, PPEF1, ODAD4, USP7, HSPA9, PEBP1, CCDC60, EEF1A1, RAP1B, DCTN5, NDUFB6, ATP5PD, CYB5B, KIF2B, CFAP263, PPP1R7, PPP1CC, TUBA1A, ETFDH, PRSS55, SEPTIN4, MT-CO1, AFG3L2, MGST3, LMOD3, TMEM120A, UQCRB, SLC2A3, SLC26A8, ISCU, EEF2, CFAP57, NRAS, CA2, PSMA3, RAB10, RSPH14, HSP90B1, C1QBP, CIMIP2A, AKR1E2, CFAP100, PSMB5, ACADL, DRC7, CLC, RANBP1, ATP6V1B2, PTGR2, CFAP99, DNAI7, EIF5A2, PLSCR1, NDUFS1, CCDC27, TPM3, ACADS, YOD1, MPC1L, SPATA6, HIBADH, CFAP69, MATCAP1, LAP3, CEP63, NEDD8, CCT7, RAP2C, NDUFS6, NDUFS4, VDAC3, MGAT2, ANXA1, SH3GL1, NDUFB5, MINDY3, ACTB, UQCRC2, NDUFA13, KIF9, TUBA3E, DRC2, PSMA1, SERPINC1, PPP1R2, MORN3, ALDOC, RPS27A, CFAP107, AHSG, ZPBP2, OGDHL, PSMD3, ECI1, GNB1, TXN, PSMA4, PHB1, DYNLT2, MPC2, GMPR, TEKT3, NDUFS7, CSNK1G1, GMFB, CAPZB, KRT13, NME7, AHCY, RALA, B9D2, ROPN1L, TSGA10, NUTF2, PRDX6, CKAP4, FKBP4, PDXK, DRC1, FNTB, SLC25A5, PTRH2, SLC2A5, DNAI3, DLST, CAPZA3, DNAL1, MTMR9, HK3, CFAP90, ACO2, PPP2R5A, NIF3L1, ARF4, ZPBP, EFHC2, RSPH1, VAPA, CKB, ABAT, FGG, CS, PPP2CA, SKIC8, CD82, FH, S100A11, RBX1, PUDP, MORN5, CTSA, IQCK, PITRM1, TEKT1, SPAG17, EIF4H, LDHB, COX5A, DPYS, BPNT1, AQP7, YWHAG, IDH2, SOD1, PFDN2, NDUFAB1, LRRC72, ARMC3, OVCH1, DYNLL2, UBE2V2, PAOX, TXNDC17, PSMA7, NDUFA1, CMPK1, CIMIP4, STKLD1, DRC5, TUBB2A, TMEM231, DRC10, MPI, NDUFA10, IDH3B, F2, SIK3, NDUFB3, ELOC, CYB5R1, SPATA4, NDUFS2, YWHAZ, RIBC1, ALDH4A1, APOC3, SEPTIN14, OARD1, DRC8, UBE2N, CEP126, TCTN1, SAR1A, HADHA, CETN3, DNAL4, CFAP77, NDUFA2, MORN2, NDUFB8, ATP5MK, RACK1, RAB11B, RRAS, AK8, NAMPT, DNAH10, IGBP1, WRAP73, UBE2L3, MDH2, EIF4A2, ACOT4, FN1, PDE10A, PLCZ1, GPX4, IQUB, MGARP, SPAG6, UPB1, ST13, PIGR, NDUFS3, URB1, EFCAB5, PSMC3, OTUB1, FGA, ANKEF1, DYDC2, PRKAR2A, ETFA, PDPR, NDUFB1, NPEPPS, BDH1, ANKMY1, B9D1, NIPSNAP2, STOM, RAB6A, SLCO4C1, HSPD1, POC5, AGXT2, CHCHD6, RAB2A, PFDN4, ACOT13, HSPE1, SPEF2, CETN1, SDHA, IDH3A, NDUFA6, CCT3, VIM, HSD17B10, CCT6A, RSAD1, MAL, ATP1B1, MLF1, FAHD2A, COX6C, PKLR, STYXL1, GLB1L, CALR, SDHC, PSMC2, VDAC1, HSPA5, TXNDC5, VKORC1L1, FKBP3, UQCRFS1, COX7B, COX6A1
Column: pone.0333802.s005.xlsx-S5-Gene_name

Genes (20): HDDC2, PPP3CA, PLPP1, AMY2A, NAPA, SARS2, GRID1, SLC26A3, INPP5J, KRT10, ACE, SLC25A15, FLOT2, GLUD2, RPS8, ARL6, SART3, SPATA7, ATP1A3, SLC25A21
Column: pone.0333802.s007.xlsx-S7-Gene_name

Genes (34): GLO1, CLIC4, DST, MPST, ACOT7, TXNRD2, ATP1B4, GMPS, ADSS2, COPS3, PGRMC2, INTS8, NQO2, QSOX1, ICE1, TMEM237, SUOX, MTAP, MCEE, PKIG, PSAP, ARPC1A, IBA57, TFAM, UBE2V1, MESD, NDUFB2, CDV3, KDM7A, GRPEL1, GFER, PGLS, AK2, RGN
Column: pone.0333802.s008.xlsx-S8-Gene_name

Genes (12): MKS1, CLEC3B, FUNDC1, TGFBI, C8B, GDI1, ARFGEF3, ADAM20, SERPINF1, PPP6C, PGP, UCHL3
Column: pone.0333802.s009.xlsx-S9-Gene_name

Genes (9): CRAT, LACTB, PLVAP, PRKX, TPT1, ALMS1, GUF1, ACER3, DACH1
Column: pone.0333802.s010.xlsx-S10-Gene_name

Genes (8): GMFB, PITRM1, DCTN5, BCAP29, TMEM107, PKLR, NEDD9, MYH15
Column: pone.0333802.s011.xlsx-S11-Gene_name

Paper: PMC12507248
